Paper: PMC10870039 (part 1 of 7)
Gene lists read by software from the paper's tables and supplementary files (Rummagene). Names were converted to human gene symbols, whatever the organism studied; row order is not kept.

Column: ADVS-11-2307554-s002.pdf-3-Gene
Genes (18): CDKN1B CDKN2C SLC5A3 CDKN1A GLUL ALB PCK1 CYP3A4 CDKN2D CDKN2B SLC6A12 CDKN1C PTGS2 MKI67 RPL19 AKR1B1 AHR CDKN2A

Column: ADVS-11-2307554-s002.pdf-4-CCNE1
Genes (7): CXCL8 KDR AXIN2 LGR5 LYVE1 TP53 MYC

Column: ADVS-11-2307554-s004.xlsx-Table_3-Table_3_-_Defined_gene_sets_used_in_heatmaps
Genes (7): AKR1B1 AQP1 NFAT5 SLC5A3 SLC6A12 HSPA1A PTGS2

Column: ADVS-11-2307554-s004.xlsx-Table_3-Unnamed_2
Genes (22): PCNA CCNE1 CDK4 MKI67 PLK1 CDK6 CDK1 MYBL2 CCNB1 CCNF CDC25C E2F3 MYC CDC25A E2F7 CCNA2 CCN2 E2F2 BUB1 E2F1 MCM2 CDK2

Column: ADVS-11-2307554-s004.xlsx-Table_3-Unnamed_3
Genes (30): APOC2 CYP3A4 GLUL C5 HPX CFB CYP2E1 C8B CYP2C9 F2 HPR FOXO4 CYP2B6 HNF4A AKAP10 CYP2D6 NR1I2 APOB SERPING1 APOA5 AHR APOH AFP CPS1 SERPINB1 NR1I3 TDO2 KNG1 RNASE4 C6

Column: ADVS-11-2307554-s004.xlsx-Table_3-Unnamed_4
Genes (6): TERT DLK1 IGF1R DKK1 SOX12 PRDM15

Column: ADVS-11-2307554-s004.xlsx-Table_3-Unnamed_5
Genes (22): DKK1 LRP6 DVL1 WNT7B LEF1 LRP5 FZD7 LGR5 GSK3B APC FZD3 FZD1 TCF7L2 MYC AXIN2 RNF43 FZD5 FRZB FZD6 SP5 FN1 TLE2

Column: ADVS-11-2307554-s004.xlsx-Table_3-Unnamed_6
Genes (27): RELB BCL2L1 IKBKG PARP1 CXCL1 NFKBIA CXCL2 IL1R1 VCAM1 TRAF2 MYD88 ICAM1 CXCL8 CXCL3 TICAM1 TNFRSF1A BCL10 ERC1 TRAF3 NFKB2 IKBKB TNFAIP3 RELA NFKB1 TRAF6 TNFSF11 TRAF1

Column: ADVS-11-2307554-s004.xlsx-Table_3-Unnamed_7
Genes (6): XBP1 HSPA5 HYOU1 ATF5 ATF4 DDIT3

Column: ADVS-11-2307554-s004.xlsx-Table_3-Unnamed_8
Genes (425): SLCO4A1 SLC12A3 SLC2A14 LETMD1 SLC6A11 SLC43A1 SLC3A2 SLC4A3 SLC27A5 SLC11A1 SLC51B SLC25A21 SLC15A3 TUSC3 SLC9A5 SFXN5 SPNS1 MAGT1 SLC40A1 SLC12A2 SLC12A9 SLC25A13 SLC30A8 SLC26A2 SLC24A5 SLC22A16 SLC35G3 SLC51A SLC22A24 SLC15A5 CTNS SLC35F3 SLC66A2 SLC6A7 MFSD2B FLVCR2 SLC4A5 SLC6A2 SLC38A10 UCP2 SLC35G4 SLC39A6 SLC6A4 SLC35H1 SLC49A3 SLC6A20 SLC16A10 SLC15A2 SLC25A28 SLC25A6 SLC39A8 SLC48A1 SLC46A2 SLC28A3 SLCO1B1 SLC43A3 SPNS2 SLC15A1 SLC17A7 NIPAL2 SLC22A15 SLC26A7 SLC6A6 SLC25A40 SLC37A4 SLC4A9 SLC22A2 SLC35E2B SLC35D1 SLC11A2 SLC10A6 SLC7A5 SLC2A2 SLC13A5 SLC7A8 SLC38A1 SLC25A4 SLC25A36 SLC24A3 SLC4A10 SLC23A1 SLC27A6 SLC25A16 SLC2A13 SLC66A3 SLC5A1 SLC45A1 SLC9A8 SLC2A1 SLC46A3 SLC2A7 MTCH1 SLC6A3 SLC35A4 SLC35B4 SLC5A2 SLC30A10 SLC22A14 SLC1A2 SLC45A3 SLC39A13 SLC34A3 SFXN1 SLC6A17 SLC44A5 UCP3 SLC39A12 MPDU1 SLC22A17 SLC52A1 SLC35F1 SLC22A1 SLCO6A1 SLC36A4 SLC35E4 SLC6A15 SLC24A4 SLC5A4 SLC10A1 SLC29A3 SLC25A53 SLC35F5 SLC22A23 SLC26A4 MPC2 SPNS3 SLC39A2 SLC7A9 SLC27A2 SLC25A24 SLC22A12 SLC25A29 SLC16A9 SLC13A2 SLC27A3 SLC25A45 SLC39A14 SLC25A34 SLC38A4 SLC25A33 SLC22A31 SLC22A11 SLCO2B1 SLC26A8 SLC44A1 SLC18A1 SLC16A7 SLC12A1 SLC37A2 SLC24A2 MPC1 FLVCR1 SLC22A6 SLC23A3 SLC30A2 SLC25A22 SLC25A44 SLC16A8 SLCO2A1 SLC60A1 SLC6A1 SLC24A1 SLC39A10 SFXN4 SLC6A5 SLC25A14 SLC13A1 SLC14A1 SLC1A5 SLC29A2 SLC39A7 SLC30A1 SLC17A8 SLC5A7 NIPAL4 SLC22A25 SLC22A10 SLC35B2 SLC25A26 SLC8A1 SLC25A31 SLC25A5 SLC30A6 SLC25A11 SLC26A9 SLC25A46 SLC7A10 SLC2A3 SLC66A1 SLC35A3 SLC8A3 SLC39A5 SLC36A3 SLC9B2 SLC25A20 NIPA1 SLC31A1 SLC2A8 SLC30A4 SLC35A2 SLC6A18 SFXN2 SLC7A1 SLC6A13 SLC17A5 NIPAL1 SLCO1C1 SLC30A5 SLC41A3 SLC25A12 SLC7A13 SLC9A2 SLC12A6 SLC35A5 SLC47A2 SLC37A3 SLC25A27 SLC35B3 SLC2A9 SLC3A1 SLC44A3 SLC17A6 SLC35G1 SLC37A1 SLC17A9 SLC2A5 SLC50A1 SLC25A47 SLC49A4 SLC1A4 SLC26A1 SLC16A6 SLC18A3 SLC26A6 SLC30A3 SLC35A1 SLC35E1 SLC2A10 SLC13A3 SLC28A1 SLC25A19 SLC35G6 SLC22A3 SLC7A2 SLC67A1 SLC25A25 SLCO1A2 SLC38A8 SLC1A3 SLC61A1 SLCO5A1 SLC16A2 SLC16A14 SLC10A5 SLC4A2 SLC22A9 SLC16A12 SLC7A3 NIPAL3 SLC39A3 SLC25A23 SLC45A4 SLC39A4 SLC7A11 SLC25A43 SLC2A4 SLC9A4 SLC25A18 SLC22A8 SLC12A4 SLC7A7 SLC25A30 SLC35E3 SLC26A11 SFXN3 SLCO4C1 SLC4A1 SLC17A4 SLC5A3 RHCG SLC9A6 SLC38A7 SLC43A2 SLC25A2 SLC14A2 SLC38A11 SLC2A6 LETM1 SLC2A11 SLC9A1 SLC22A7 SLC45A2 SLC22A4 RHAG SLC25A52 MFSD2A SLCO3A1 SLC6A8 LETM2 SLC12A7 SLC12A5 SLC27A4 SLC19A2 SLC26A5 SLC10A4 SLC35F4 MTCH2 SLC25A35 SLC23A2 SLC1A7 MPC1L SLC35F2 SLC41A1 SLC10A7 SLC5A5 SLC6A14 SLC22A13 SLC16A1 NPC1L1 SLC4A4 NIPA2 SLC35D2 SLC25A41 SLC25A39 SLC19A1 SLC39A1 SLC12A8 SLC16A5 SLC25A10 SLC4A11 SLC9A7 SLC44A4 SLC16A3 SLC39A9 SLC17A1 SLC18B1 SLC19A3 SLC5A11 SLC32A1 SLC46A1 SLC36A1 SLC6A19 SLC33A1 SLC60A2 SLC16A13 SLC9A3 SLC25A51 SLC5A8 SLC25A32 SLC35C1 SLC8A2 SLC28A2 SLC4A8 SLC22A5 SLC30A7 SLC35G2 SLC18A2 SLC36A2 SLC25A3 SLC6A12 SLC5A10 SLC2A12 SLC35B1 SLC34A2 SLC10A2 SLC35G5 RHBG SLCO1B3 SLC38A3 SLC30A9 SLC25A15 SLC10A3 SLC26A3 SLC44A2 SLC13A4 SLC38A5 SLC6A9 SLC5A6 SLC9A9 SLC20A2 SLC25A48 SLC52A3 SLC25A42 SLC15A4 XPR1 TMEM165 SLC38A9 SLC6A16 NPC1 SLC7A6 SLC41A2 SLC1A1 SLC29A1 SLC20A1 SLC35D3 SLC7A14 SLC29A4 SLC1A6 SLC5A12 SLC39A11 SLC8B1 SLC35F6 SLC25A38 SLC9C1 SLC16A4 SLC17A3 SLC52A2 SLC38A2 SLC9C2 SLC25A17 ANKH SLC47A1 SLC4A7 UCP1 SLC38A6 SLC17A2 SLC7A4 SLC25A1 SLC27A1 SLC16A11 SLC9B1 SLC5A9 SLC34A1 SLC31A2 SLC25A37

Column: ADVS-11-2307554-s007.xlsx-Table_4-Table_4_-_DEGs_HUH7_5_PlasOsm_vs_OsmG
Genes (1241): TGFBR3 SYT1 VAV3 ZNF572 ALS2CL CDC42BPG GLRB EFCAB12 CYFIP2 TNFRSF11A MAB21L2 ZNF33B GMIP MAPRE3 STEAP4 TCN1 SLFN11 SYNE4 THSD7A COL14A1 MVP NEB SLC10A5 GLP1R SGMS2 NAV1 POLD4 DMPK DKK3 XDH ZG16B ATP6V0E2 NEDD9 CDKN2B GALNT5 CARMIL1 LRP10 PARP8 PTX3 ABCA13 SEMA3C TNXB ZNF69 BDNF DNAH10 ANKRD36B MAST1 PRDM8 PGC TFF2 AP5S1 SELL KCNAB2 CD200R1 MYCL TC2N H3C6 ZNF467 NUDT13 DUSP10 CDKL5 CREB3L1 MR1 DRAXIN S100A3 FLNC TMEM129 IL18 JMJD7 FAM131C ZNF491 NEK11 PPP2R5B RYR3 CNGB3 NFE2 TJP3 GPR119 MCOLN1 UBASH3B LOC124902694 NYAP1 TMEM178A LTBP1 SLC17A5 PCDHGB4 ABHD2 CRB1 GAL3ST1 SZT2 LCA5 TSC22D3 MAP3K9 ZNF425 GRM1 MLLT11 ENOX1 COLEC10 KCNMB3 ABTB1 RASSF9 GLTPD2 CYP26B1 FBXO2 HSD3B1 FRY NAPEPLD ORAI2 MICALL1 RUSC2 CD109 SAT1 SLC7A8 PPARG HEPH GRB14 DRAM1 S100A9 CPLANE2 CDR2L KCTD7 ETFBKMT PCNX2 VSIR PLEK2 SNX29 ZNF420 SSC4D TMCC3 H3C10 TOMM40L C19orf18 ZCWPW1 TMCO4 AQP10 PLEKHG1 TP53INP1 PTGES3L ZNF517 LMCD1 ZFP28 HOXC5 TRIM16 MBNL2 PPT2 TMPRSS5 RAB3C PRRG4 BSCL2 FAM241B LYRM9 CCDC198 SPATA6 ZNF385A SCML1 EPYC TIMP4 ART3 COL5A3 DALRD3 RNF32 SLC7A7 PLEKHB1 PITPNM2 IRF9 ANKRD18A CLDN6 RAB4B LRRC37A3 IFI35 PURG IER3 BMF MFRP TAGLN CAVIN4 SQOR ATXN7L2 SLC34A2 H1-3 APLP1 ACTR3C RFX5 PATJ MS4A4E TGFB1 YPEL3 IFT70A TINAGL1 VASP TPM2 SNCA TRIM44 STX1B TNFRSF9 ABHD4 EHF SLC43A2 CATSPERB KLHDC9 CCDC24 SLAIN1 RIPOR2 PTPRH MYL3 PIGM S100A4 CXCL8 SCUBE1 H2BC9 TSC22D4 PAX8 ZNF488 CCDC106 IL15 SLC8B1 LRRC31 SLC7A14 GNA14 DGKA IL1RAPL2 CCN1 FCER1G NUAK2 H2BC18 SLC22A31 FOXD4L5 USP49 GPSM3 RNF122 GCNT2 FAM169A CPT1B LPIN2 SALL2 FNDC10 BNIP3L PCDHGB6 H4C14 OR6B1 MAP3K12 ZSCAN16 SYNC GSTO2 TMTC1 KIAA0319L CNTN1 SERPINA3 TSPAN10 ENAM NMRAL1 PPP1R36 SLC6A12 ARMCX2 GNRH1 MUC1 TNFAIP3 HSD3B7 GRIK2 CA11 PFKFB2 DTX3 TLR6 ANGPTL4 FUT3 UBE2L6 GRB7 FRZB SP140 SLC7A10 SERPINI1 KCNK6 GHRL B4GALT6 EPGN TMEM184A UNC5CL C7 LRG1 RABAC1 ZNF630 HAP1 PLIN5 MCMDC2 LETM2 BMPR1B H2AC7 ACKR2 TMEM229B ZNF28 NOS3 PNRC1 LNX1 DSE FOXO4 TBX15 CAB39L LHX9 EFHC1 COL7A1 BHLHE41 ARHGDIB PPP1R3F SUSD4 HOXC6 LST1 TDRP MYEOV CCN2 KLLN RUNX2 TMEM63C RAD9B HIVEP2 NR4A1 CRABP2 ADRA2C SCAND3 TRIM29 GHDC TPK1 CCDC102B OVGP1 PEAK1 PLOD2 DAB2IP NPM2 MAT1A CPED1 S100A13 TESK2 SCHIP1 HSD17B2 NPAS2 TRIM50 ZNF772 KIFC3 MISP LYZ MANSC1 PTK2B GDF15 RNF144B ZC3H6 FRMD6 CPEB4 RETREG1 GPRC5A CEMIP2 COL11A1 SATB1 TNRC6B TTLL7 ZNF547 LDHD CELSR1 GLIS3 FAM229B S100A16 ZBTB37 ATG9B MGAM2 CES3 ST6GALNAC1 RGS5 CRIM1 SERPINA7 ABCA3 TRIM69 CNR1 MTMR7 MAP3K8 EDNRB RAMP1 SLFN12 EXOC6B ADGRF3 INAVA ZFYVE28 MMP19 UBD GRM6 CAPN2 MYO16 CIDEB KCTD11 MSH4 ERN2 MBOAT4 AQP6 MFSD6 HPGD ZNF18 SLC25A35 VWA5B2 RGS20 CDKN1C PKHD1 VEPH1 BACH2 CPEB3 USH2A TSHR SEMA4A TCTA PPAN-P2RY11 PHTF2 NPIPA3 HIVEP3 PLA2G4C HSPB8 AGBL2 DNAH3 CNTN5 SLFN5 DUSP4 ARMC2 OR2A7 TMEM154 PCDHGA7 SPON1 NPAS1 MARCHF9 NDRG4 ESAM ODAD4 ANK1 DNASE2 AVIL ACBD4 RGL3 SLC48A1 GASK1B ENO3 NDP RELL2 PORCN PHLDB1 MMP16 CAPN12 LGALS3BP MYH15 C1orf216 SELENOM NR0B2 TSPO2 IFT140 LIMA1 ZKSCAN7 CATSPERT FRS3 TLCD4 SERPINB1 EYS PTGS2 CPE ZDHHC11 NTS OAS1 TRIM62 NID2 ZNF181 BRINP3 HAS2 MISP3 DNAI3 BMAL1 COQ8B CCRL2 CLEC7A STPG1 CABCOCO1 PRKG2 GBP6 LRRC49 MAGEA9B PIGV VILL SRGAP3 OXLD1 FAM171B LRRN3 RSPH14 MAGEC2 PARD6A INPP1 TBC1D1 FHL3 GSAP CAST TSPYL2 TBX6 PCDHGA9 SLC39A4 RNF217 LOC102725191 MATCAP2 GRIA2 NHLRC1 QPCT SUSD5 ZBTB38 SEPSECS FOXD4L1 CCDC80 EGFR KIF13A ZMYND15 NEGR1 WDR13 PCSK5 LIMS2 AKR1B10 FMO4 THTPA PLPP1 BEST3 ABCC10 SHC2 HDAC11 GDA LOXL2 RALGAPA1 KLRC3 COL11A2 PLPP6 BCL2L1 DDR1 RGS9BP FRMPD1 SYT11 TCF24 LRP2 OR8G1 CCDC136 ESR1 AP1S2 FYN PDCD4 TLE4 DENND2D OR8G5 CKLF-CMTM1 EFNB3 GPNMB ZNF641 CCL26 PODN KRT15 UCN3 SRCIN1 SERPINE1 XKR9 VN1R1 ARHGEF28 NSMCE3 H2BC21 WNT2B ZNF462 HEPACAM2 SLC1A3 TACC1 FZD9 CPLANE1 INTU CDH16 ZNF20 ARHGAP18 COLGALT2 CXCL3 GLS OR2B6 SYP CADM4 FZD2 KLRC1 S100A6 SLC15A2 FAM187A ODAM ADPRH DDIT4L TLR5 GMFG ZNF571 IFFO2 PTPRQ GABARAPL1 BTBD16 NAT14 KCNK10 ZNF280A ANKEF1 H2BC26 KSR1 ANK2 DOCK8 FRMD4A DUSP6 LRRK1 TENT5C RND2 KRTAP4-1 CYP3A4 HAGHL CYB5D2 ARRDC2 ZSWIM4 AREG TNNC1 MGLL VWA5A NPY MAFK NLRC5 PKD2 BTG1 PLEKHM1 DNAAF3 TESC GLP2R AMY2B ITGA10 RANBP3L TRIM23 SCIN CDH17 MAP1A PCDH9 SLC39A10 TMEM198 KIAA1614 KCTD18 ZNF284 NACAD SORT1 ZNF599 NOTCH2NLR DHX32 C1orf210 DLG4 PLCD1 ALKBH3 EMP1 ZNF429 ANO3 BCO2 TM4SF20 HCLS1 RNASE10 PI3 ENKUR KIF3A SERPINA10 ZC4H2 GYS2 ASPA TLR3 GADD45B KIF3C PLAU HOOK2 GRHL2 EFHB CCSER1 NICN1 ICAM1 CATSPERG TNF DUSP19 B3GNT8 KLHL24 AQP7 RNF208 NCBP2L CDK19 NIPAL3 ALPK3 GPC4 PCDHB10 KLRC2 PCYT1B MYO18B TBC1D9 KIF5A PLSCR4 GEM RHPN1 GPR137 TXNIP LRRC46 FFAR4 BPIFA2 SLC4A11 C6orf58 TMEM63B TLE6 WASHC3 LRP12 CA5B PLEKHG4 IKZF2 SCN2A LYST ITGB8 SLC6A14 LMO3 SLC25A45 MED18 S100A2 ARHGAP8 MAP2 CAMTA2 C9orf43 GPC5 TMEM176B ITGAV SHOC1 RAG1 TLR4 NUDT17 PRSS35 TOMM20L IFI44L PPEF2 NCF2 TFEB TMEM145 SOX6 CYLD ELOVL7 ARVCF TNS1 RINL CEBPD HSPA1L CXCL1 MOB3C MAGIX GGACT LIPH CAPN8 SRGN IGFBP7 MAP4K1 EPHA2 RIMKLA H4C8 CNNM1 PCDHGA3 PPL PSD4 SH2D6 GPT CARD6 C11orf71 SMIM11 TRAPPC2B PTPRB CCDC154 AMIGO2 SLC4A3 GCOM1 PDE1A COBLL1 MYOF BKGD RASGRP3 WWTR1 CRYAB NIPSNAP3B RAB17 SOBP EDAR FYCO1 GREB1L EMC10 HS3ST1 SCN9A SYTL2 NADK2 MYLK4 FBXO32 ATP8A1 THNSL2 FOXD4L4 VIL1 CAPS2 SOX5 ACER2 DPF3 ZNF561 TMEM106B CT83 TSPAN1 TMPRSS4 MYBPC1 SYNJ2 MGAM BCL6 SARM1 SRPX2 OSMR CFAP68 SLC18B1 GPER1 HHAT NCEH1 MAGEB6 CLTRN GPR37 CALCOCO1 HCFC2 DAAM2 SLC19A3 TPBG H2AC11 STK32A ING4 SEMA7A H4C5 LMNA IL17RB THPO C16orf95 KRABD2 HSPA2 ESPNL DEPP1 OLFM2 HTR1B RGCC ERMARD HSF2BP WDR54 TOGARAM1 CXCL5 FOXD4 SH3YL1 OR9G1 P3H4 HEG1 HLA-DMA PPP1R3E IL2RG LRRC7 ADCY10 SPTLC2 ZNF862 CASKIN1 H2AC25 MC1R TRPC1 HSD17B6 STK10 SPINT1 HIP1 VAT1 CYP3A7-CYP3A51P MED12 L3MBTL1 PARM1 PAQR5 ME3 ADGRF1 VNN2 ZFYVE9 SUMF1 YPEL2 CTC1 SSPN ADAMTS6 SLC1A7 B3GNT7 PRKCH COL9A1 RASL10B RORA CAVIN2 TRAF3IP2 ALG10B MEAK7 ATP1B1 CX3CL1 ZNF114 EIF2S3B CCDC9B RFX2 ITGAM VNN1 F2RL2 FAM234B ACTMAP ADAMTS5 ALDH1A2 STAT6 ATOSA H3C14 TLCD2 C1orf116 ATP1B2 TG SH3TC2 CLCN4 LRRC66 TMEM38A LCTL IQANK1 IFI27L2 TMEM140 GBP2 HBP1 WNT9B ZNF782 MASP1 TRIM46 BANK1 BBS2 C8orf58 C1R VSIG10 COL1A2 ABCA10 TRIM54 PLAC1 PDE5A TMEM176A PAG1 STOML3 AKAP6 PPARGC1A DBNDD2 GFOD2 CREBRF MIF4GD MYH3 SGK2 TRIM31 ARG2 CC2D2A FIBIN PIWIL2 PLPPR2 FBXW10B PDGFRA EGR1 C1orf74 GDPD3 ELF5 ZNF512 PITPNM1 BRS3 MMRN2 PARP3 CSGALNACT1 CHGB AGAP2 CASR ZMYND12 ELOVL4 H2BC8 PALM3 PCDHGA11 KIF6 MINDY1 ZNF471 CYP3A7 VPS13C PALMD LGALS1 C2orf92 NFKB2 NBR1 TMEM102 LIG4 KCNN3 TFPI2 H4C9 ZNF671 PLAC8 NAT2 ANKRD34A TRERF1 CFAP70 ARMCX1 SVIP DNAAF9 MLF1 CYP2B6 FUCA1 ITGA2 ZNF133 TNFRSF11B ARHGAP32 LTB PCDHGC4 FRMD3 CFAP99 TCP11L2 NELL2 PLCH1 PLCL1 PDGFRB ESRP1 MYZAP CYSTM1 LMNTD2 ENPP4 AMOTL2 BBOX1 RBM24 TSNAXIP1 TSPAN31 RAB37 PLIN2 KLHL3 HID1 SAMD9 MYO5C CFAP263 TMEM59L WHRN ARHGAP31 MARCHF2 CMTM1 ENPP5 LEKR1 APOA5 ISG15 GDNF TFF1 CALCRL ZMYND8 KDF1 SETBP1 MCF2L CFAP57 GABRR1 GIPR CARF LPXN CALCR FILIP1 F5 TTC39A ACP6 TSHZ2 HEXIM2 H2AC13 MYO7B GFRA1 HPN GDPGP1 PHC1 PCDHA4 HDAC9 MXD1 MANBA KAT2B ISM1 DYDC2 CDC42EP2 AKR1B1 PNPLA6 GPR37L1 NCALD ANXA3 APC2 P4HTM CCT6B OASL ACAP1 IBSP STK26 PCDH7 TRANK1 MAPK8IP2 APOBEC3F PCDHGB7 C16orf86 CD300LF ST6GALNAC5 GFI1 TMPRSS12 FBLIM1 ARFRP1 TNS2 TLL1 RXFP4 AKAP3 ZNF528 GSTM3 ITGA3 H4C16 CERKL GMPR CCR3 BIRC3 GBP4 SUCO HCAR1 PIK3IP1 SLC51B BRSK1 NDST4 CYP27B1 INSIG2 ZNF81 BTBD8 SHB ZFP90 LRRN1 NUDT18 ACHE SGCB NBPF3 MED12L DOK3 PROX1 NOX3 SPTSSB CXCL6 ANKRD1 BTC CTH OR52A1 YPEL5 ABCA4 TSPAN12 PLIN4 YIPF1 TUBA1A OTOGL PLEKHH2 KATNAL2 JUNB ENTPD8 TAP1 ZFHX2 TOR4A PPP1R21 THBS3 ABCA12 GPR161 DNAJC28 MID2 LAMC2 HDIP1 HYAL4 SLC24A1 BBS5 SYTL4 PLK2 FCGBP TSSK6 NBEAL1 MAMDC2 NOTUM TATDN3 NPFFR2 CPA2 C9orf152 MARK1 ZFYVE1 MDGA1 MTMR3 VAMP5 BBS9 GALNT4 ITGA7 NTN4 INPP5J IQSEC2 TMEM82 OPTN TMEM217 PLA1A TFR2 EMP3 ACVRL1 ULBP2 MYL9 DOP1B HMGCS2 ZBTB46 SLC16A5 CNTD1 TAOK3 FBXO41 OBSL1 CCDC191 SLC5A8 SCARA5 CLIP4 TMEM139 ETNPPL CASKIN2 DENND2C GCNA PDP1 RNF19A PAPSS1 HCFC1R1 JMY MMD ZNF500 FAM43B BOLA1 ZNF836 VWA7 GABRB1 SCML4 MXD4 PPP1R13L CCL20 GPRC5B C8G CYP3A5 MVB12A IRF6 STK16 PLCXD3 ATOSB MAML2 GPX2 HHLA1 FGD4 CNTNAP4 LUM TCN2 STAT2 DPYSL2 CYP1A1 PEX7 H2AC6 KCNH5 CYSRT1 ZDHHC4 SEMA3E PDK2 DNAH2

Column: ADVS-11-2307554-s007.xlsx-Table_4-Unnamed_1
Genes (1241): TMEM145 ZFP90 CCDC154 ORAI2 ZNF462 IFI35 CSGALNACT1 PLIN2 SLC24A1 QPCT PCDH9 MCOLN1 RANBP3L BHLHE41 GPSM3 UBD ZNF572 SLC22A31 KCNN3 PLCL1 ALPK3 EDNRB INPP1 UBE2L6 FOXD4 TATDN3 VASP CDH17 PKD2 H4C9 ZNF471 SHOC1 RAD9B F2RL2 SLC7A14 MLLT11 TMEM38A MAGEB6 FAM171B DDIT4L PCYT1B NSMCE3 ZNF425 CAPN12 CYB5D2 PRDM8 FOXD4L4 FLNC RIMKLA TFPI2 SLC6A12 DPYSL2 ANKEF1 SLC4A11 PLEK2 CT83 MED12L CEBPD AVIL RAMP1 MASP1 CYP2B6 GLIS3 ZNF280A TMEM82 MMP16 VILL SGK2 GFOD2 NPM2 CNTN1 CRYAB DAAM2 RGCC PALM3 S100A13 COL14A1 ARHGAP31 APOBEC3F LEKR1 CC2D2A ZNF630 BRSK1 ZNF429 PEX7 CARMIL1 MINDY1 MGLL ST6GALNAC5 SYP FCGBP CPA2 HCFC1R1 CYP1A1 DGKA TMEM106B AGBL2 WNT9B NCEH1 ZMYND8 ZFYVE9 NICN1 LCA5 AGAP2 NID2 CDC42BPG MFRP LRP2 RBM24 SLFN11 TFF1 HSD17B6 GHDC AQP7 PPP1R36 DNAI3 HSPB8 H2BC21 KIF3A PCDHGC4 TRIM44 GLRB JMJD7 AP5S1 HDAC9 TRIM29 HS3ST1 KIF5A CRB1 SPTLC2 FRS3 IL18 FAM43B SLC15A2 TNF ATP6V0E2 IRF6 KLHL24 TLCD4 TPM2 ITGAM FMO4 SLC25A45 DNAH3 OVGP1 C2orf92 NUDT13 GCNT2 ABHD4 PITPNM2 VSIG10 ZNF114 PIWIL2 SATB1 CHGB ZNF561 GBP2 TMEM59L MAGEA9B YPEL2 KRABD2 AKR1B10 MTMR7 H2AC25 WDR54 SH3YL1 DNAH10 ACER2 KIF6 SCUBE1 TJP3 ZNF782 BOLA1 SLC1A3 MAP4K1 SYNJ2 FAM234B PLEKHB1 CAVIN2 GPT SUMF1 CCR3 PAG1 CXCL3 TBX15 KIAA0319L ZFYVE28 BSCL2 ACKR2 PPP1R13L COL9A1 ANK2 TAGLN COL7A1 TENT5C SLC43A2 PTPRB ADAMTS5 PDGFRB MAP3K8 CDC42EP2 KIFC3 RAG1 DEPP1 SLC5A8 TNFRSF11A GAL3ST1 FAM169A ANKRD18A CATSPERG CD200R1 SLC39A10 RGS5 TMEM176A RELL2 PGC TBX6 ZNF420 JMY SSC4D CYSTM1 CTC1 B3GNT7 IL1RAPL2 CXCL1 CXCL5 CDKN1C GDNF STPG1 MR1 DHX32 ZMYND12 ZNF862 TRIM62 CYP3A7 SRPX2 FRZB KIF13A H2BC9 CKLF-CMTM1 ATP1B1 YPEL5 THTPA RGL3 HLA-DMA DNASE2 CFAP99 DUSP6 ZC3H6 KSR1 HDIP1 NEK11 GALNT5 CAPN8 RABAC1 DSE MYL9 GPNMB VWA5A C16orf95 TMCC3 LRP12 RASSF9 LRRN3 STK10 TNXB PLPP1 CNTD1 LIG4 PRSS35 ABHD2 RIPOR2 CALCOCO1 FBXW10B RASL10B LPIN2 TRIM46 TINAGL1 WWTR1 C1orf74 ARHGAP18 CXCL6 NAT14 DOP1B S100A2 FRMD3 HEPH CTH BMF LHX9 EGFR TCN1 IQSEC2 NOX3 RUSC2 PAX8 SAT1 TRAF3IP2 SLC8B1 ARHGEF28 CLDN6 OPTN CCSER1 H2BC18 KLRC2 SLC4A3 KCTD7 CCDC106 LMCD1 CABCOCO1 YPEL3 NIPSNAP3B MAPRE3 SYNC PLAC8 SERPINI1 ESRP1 H4C14 ZNF641 PCDHA4 PCDHGA7 IGFBP7 MIF4GD GLTPD2 PARP8 SCN9A ZNF181 TACC1 ALKBH3 WHRN GPR37L1 B3GNT8 ETNPPL PPP1R21 COBLL1 PCSK5 PDK2 COL11A2 ENOX1 TRIM23 TRIM54 PPT2 SGCB RINL ABCA13 NLRC5 PHTF2 H4C16 OAS1 ELF5 PRRG4 PLEKHH2 FBXO32 NDST4 ISG15 SERPINA3 SYT1 NDP DOK3 SOX6 JUNB VNN2 ZNF81 NFE2 SERPINE1 CCL26 GMFG PIGM NPFFR2 PCDHGB7 LMO3 CDH16 SMIM11 C19orf18 CCDC136 PHLDB1 SQOR SCIN RXFP4 ITGB8 PPP1R3F DPF3 PPAN-P2RY11 MAML2 WASHC3 AHRR MMD GLP2R ME3 STK16 LGALS3BP H2AC6 SYNE4 MED12 ZBTB38 DNAH2 GMPR TLR5 ENKUR ZNF385A DOCK8 PTGES3L CARD6 CLIP4 ENPP5 H2AC11 CARF COL1A2 NTS ENO3 TGFBR3 MTMR3 MSH4 MAFK ARHGDIB IFI27L2 ZSWIM4 COLEC10 TSC22D3 BPIFA2 GPC5 PSD4 ASPA ANKRD36B ARRDC2 ACAP1 CNR1 TSSK6 GPRC5A ZSCAN16 SYT11 IFFO2 ZDHHC11 ESPNL C16orf86 GDPD3 FBLIM1 BBOX1 IQANK1 ABCA12 ANGPTL4 MAB21L2 KCTD18 CRABP2 SPON1 SLC48A1 HSPA1L STAT6 BCO2 TRANK1 GPR119 GBP6 NAV1 MED18 LRRC66 TMEM229B HCLS1 AQP10 SPATA6 DNAJC28 EFHB GRM1 ABCC10 P3H4 PTGS2 TAP1 PORCN MYO16 GBP4 RAB17 SLC19A3 DTX3 IRF9 RGS9BP TSPAN1 DUSP4 MVB12A EFNB3 ATOSB FRMD4A GPRC5B GABARAPL1 MYLK4 TSNAXIP1 UCN3 FGD4 HTR1B MAP2 VPS13C STOML3 CLCN4 PLA1A TLE4 H2AC7 NUAK2 TMEM184A NTN4 GFI1 SLC6A14 HIVEP2 ITGA2 DDR1 HID1 IL17RB STK32A ZFP28 EPYC CYP3A5 GNRH1 FYCO1 CPED1 H3C6 SLC25A35 FRY MGAM ZNF599 HIVEP3 SUSD4 HEG1 DNAAF9 SOX5 MBNL2 TM4SF20 NR4A1 RNASE10 SLC1A7 RNF144B SLC16A5 ZBTB37 ALG10B CA11 TMPRSS12 TMPRSS4 GSTO2 AMOTL2 ATP8A1 BANK1 ART3 EFCAB12 OR8G1 CREBRF CCDC9B SNX29 SCML1 CFAP57 HAP1 MICALL1 HMGCS2 NOS3 ZNF491 TSHR FNDC10 LRRC7 USP49 THNSL2 OR2B6 NADK2 SCARA5 TLR6 RNF19A SLC18B1 ADAMTS6 TP53INP1 SEMA3C GADD45B RORA SLC51B EPHA2 SOBP CALCRL ENTPD8 ZNF33B PLAC1 NPY GSTM3 BTC PARM1 KCNK10 TMCO4 SLC7A7 TC2N EDAR RGS20 TOR4A MYCL POLD4 PNRC1 NACAD NUDT18 FBXO41 COL11A1 TMEM198 CYSRT1 KCNH5 BDNF PKHD1 NPAS1 GRHL2 HSD3B7 SARM1 IBSP FZD9 DMPK H2BC26 C8G TTLL7 STAT2 NCBP2L ETFBKMT PDGFRA RNF32 IL15 HPN TNS1 GLP1R TPBG ABCA3 PRKG2 TCTA OR8G5 STEAP4 CYP26B1 MYO5C SCHIP1 PLSCR4 C1orf210 PCDHGA3 DRAXIN ZNF18 TRIM50 GCOM1 CPEB3 SLC7A10 ZDHHC4 NBPF3 TOMM20L CCT6B RSPH14 HYDIN GRB14 TOMM40L ARMCX2 TLE6 TMEM217 EMC10 PDP1 SLAIN1 MS4A4E LIMS2 ARVCF C9orf152 GABRB1 SCML4 CAPS2 TCF24 AMY2B ACP6 CCDC191 LPXN TDRP PCDHGA11 THSD7A PATJ MISP3 MCF2L FUT3 TXNIP ERN2 HHAT ZNF836 ERMARD ANK1 TMEM102 TSPAN12 CNNM1 SELENOM VSIR AMIGO2 PITPNM1 VAT1 SLC10A5 ODAD4 LUM RND2 VAMP5 PPEF2 CAST TRAPPC2B C1orf216 HSD17B2 ZNF517 KLHDC9 PDCD4 HYAL4 HSPA2 SH3TC2 TRIM16 CPLANE2 SYTL4 GPR137 PLCH1 KRT15 GRM6 BTG1 HOXC6 CPT1B BMPR1B SEMA3E LAMC2 B4GALT6 KCNK6 PLEKHG4 MYL3 SEMA7A ST6GALNAC1 KLRC1 LYST CELSR1 SORT1 PROX1 OSMR PHC1 HHLA1 ULBP2 TFF2 HEPACAM2 FFAR4 AKAP3 MYO18A RUNX2 PEAK1 SYTL2 LRRN1 CAPN2 TG PDE1A LIMA1 ARHGAP8 ISM1 TESK2 SPTSSB MCMDC2 ALDH1A2 EXOC6B COQ8B TSPAN10 ZCWPW1 COLGALT2 H4C8 MDGA1 ZNF671 ODAM LRRC31 ENAM C11orf71 GPR161 SLC7A8 BMAL1 ANXA3 EFHC1 CCL20 CYP3A4 PFKFB2 TMEM63C PAK6 SZT2 CFAP263 CEMIP2 ATG9B OR9G1 TBC1D1 FHL3 XDH MAGEC2 NBEAL1 LRRC37A3 GSAP LDHD HAGHL MXD1 KIF3C CFAP68 MAP1A KLLN TRIM69 FRMPD1 LYRM9 LMNTD2 PURG NCF2 FOXO4 S100A3 PDE5A OR6B1 PCDH7 CYLD OXLD1 RASGRP3 APLP1 GCNA NBR1 NELL2 FOXD4L5 ITGA10 FILIP1 ARHGAP32 TMEM178A LIPH PLAU SEPSECS TNFRSF9 SAMD9 PIK3IP1 PDPK1 CD109 S100A4 MISP YIPF1 ESAM SVIP CLEC7A IER3 ARMC2 XKR9 ZNF20 LCTL AKR1B1 PCDHGB6 GEM DALRD3 GHRL SNCA ZNF69 PLA2G4C TLR4 CNTN5 TLL1 CERKL TGFB1 STX1B MYZAP TCN2 VIL1 LNX1 PALMD LST1 CYFIP2 LETM2 ZFHX2 SH2D6 PTPRQ RFX2 RAB37 TLCD2 SRGAP3 GPX2 MYH15 MARK1 GIPR GABRR1 C9orf43 GLS BNIP3L RNF217 MYOF USH2A ABCA4 LOXL2 SETBP1 BBS2 TMEM139 PAQR5 LGALS1 DBNDD2 CAMTA2 TAOK3 FYN DAB2IP RAB4B TBC1D9 FIBIN TSPAN31 TMTC1 SLFN12 NMRAL1 CDKN2B IFT70A UNC5CL ABCA10 ZNF488 SCN2A OR52A1 CAB39L MYBPC1 THPO THBS3 KIAA1614 TRIM31 NEDD9 S100A16 TMEM63B CCDC80 BEST3 BTBD8 H4C5 PARD6A TSPYL2 PLIN4 SRCIN1 GPC4 TMEM176B FAM241B NHLRC1 ALS2CL GDPGP1 PARP3 PLIN5 TMC6 TRERF1 PTK2B GPR37 VAV3 MAP3K9 SPINT1 INPP5J BCL2L1 BBS5 DUSP10 CFAP70 LTB ADRA2C MXD4 RALGAPA1 CLTRN LRRC49 KCNMB3 PLOD2 KLHL3 LTBP1 SLFN5 RNF208 ELOVL7 RHPN1 LYZ ACVRL1 ZBTB46 CCN2 CCRL2 GALNT4 TNNC1 LRRK1 NUDT17 PLPP6 ZMYND15 CD300LF SELL VWA5B2 INAVA KLRC3 NYAP1 MC1R ZNF772 DKK3 MAP3K12 SEMA4A MVP CPE KATNAL2 HOXC5 KAT2B SHC2 TMEM140 TTC39A RYR3 STK26 MBOAT4 HDAC11 ELOVL4 TLR3 L3MBTL1 HSD3B1 RAB3C SCAND3 PTX3 TUBA1A MYEOV ZC4H2 KRTAP4-1 KDF1 ZNF28 INSIG2 HCFC2 KCTD11 SUCO PLPPR2 GRIA2 CALCR PLEKHG1 DUSP19 ZNF133 ADGRF3 ZFYVE1 PLCD1 CXCL8 IL2RG NCALD EMP1 F5 TMEM154 MANSC1 MATCAP2 SERPINB1 TIMP4 TPK1 ITGAV SSPN ZG16B ARG2 MYO7B TFR2 DENND2D SERPINA7 BTBD16 MFSD6 PLEKHM1 APOA5 MID2 ITGA3 ANKRD1 FZD2 CNGB3 ANO3 BBS9 HAS2 MEAK7 PCNX2 TNFAIP3 TSC22D4 RFX5 CCDC24 C7 EYS CATSPERT ACTR3C AP1S2 MAMDC2 ATOSA CRIM1 SGMS2 CYP3A7-CYP3A51P RETREG1 ACHE CCDC198 ZNF528 ESR1 PPARG GRB7 ANKRD34A OTOGL AQP6 TNRC6B NR0B2 HBP1 H2AC13 MMRN2 TCP11L2 CDK19 MANBA ICAM1 IKZF2 C8orf58 ZNF500 NDRG4 TSPO2 ING4 DRAM1 BRINP3 CCN1 CASKIN2 HOOK2 SRGN PLK2 NPIPA3 DYDC2 EMP3 GYS2 PCDHGA9 NEB PPP1R3E LMNA MYH3 CX3CL1 PIGV ZNF547 PCDHGB4 CATSPERB KCNAB2 TESC WDR13 MAT1A MLF1 ADPRH HSF2BP SERPINA10 UBASH3B EIF2S3B HCAR1 DLG4 ENPP4 SALL2 CASKIN1 PCDHB10 OR2A7 ABTB1 GMIP CPEB4 PAPSS1 C1orf116 WNT2B S100A9 S100A6 TMPRSS5 C6orf58 NAPEPLD GRIK2 MYO18B SLC39A4 BRS3 MAGIX NPAS2 INTU ARMCX1 OBSL1 H1-3 ZKSCAN7 PNPLA6 EGR1 IFT140 MOB3C GDF15 ZNF571 PI3 CAVIN4 SLC17A5 LRP10 HEXIM2 LRRC46 DNAAF3 HPGD AREG CA5B ZNF467 ZNF512 NEGR1 SUSD5 CIDEB FOXD4L1 APC2 CES3 VNN1 CADM4 ADCY10 PPL PODN AKAP6 OASL P4HTM SHB LRG1 IFI44L OLFM2 SLC34A2 ITGA7 MGAM2 FCER1G PPP2R5B BCL6 MAPK8IP2 FRMD6 GREB1L DENND2C CYP27B1 H3C10 GASK1B CNTNAP4 PPARGC1A FAM131C ATP1B2 H3C14 MMP19 RNF122 CPLANE1 BKGD PLCXD3 GGACT ADGRF1 PRKCH CCDC102B ZNF284 GDA NAT2 HIP1 TOGARAM1 NIPAL3 TNFRSF11B ACTMAP ATXN7L2 FBXO2 TNS2 CDR2L MUC1 GFRA1 MAST1 VWA7 NOTUM TMEM129 ACBD4 TFEB CASR C1R SP140 GNA14 EHF FUCA1 CMTM1 BIRC3 CREB3L1 ARFRP1 TSHZ2 COL5A3 NFKB2 VN1R1 EPGN VEPH1 FAM229B CDKL5 BACH2 PTPRH GPER1 TRPC1 FAM187A

Column: ADVS-11-2307554-s007.xlsx-Table_4-Unnamed_2
Genes (1015): NPM1 CD160 MCM7 HP MCMBP SLIT2 NEK2 DNAJC25-GNG10 RBFA NSG1 CEP68 ATP2A1 SNTA1 EBNA1BP2 TAF1D GNPNAT1 TOP2B PLGRKT PNPT1 RRP9 GINS4 SLC6A6 HMMR STEAP3 E4F1 S1PR1 KIF2C ATAD3A RUNX1 TMEM18 KHSRP NGEF SLC10A4 PAQR4 PTGDR2 FGA RCC1 SNRPG HS3ST3B1 WEE1 NRG1 TEDC1 DNAJA4 FARP2 WDR36 GOLGA6L9 MTARC1 ATR LRFN1 TFDP2 NMT1 TRAF5 HSPE1 POLR3G CHEK1 CCT5 IDH1 UAP1 WDR12 KIF21B RAD51AP1 DLGAP5 EXOSC8 CASP6 CDC25A VWCE SAE1 PPIF MAP4K4 RPL23 BAIAP2 MOCOS ASCL1 CLSPN PDCD11 AFF3 ATP23 YARS1 ZWINT CDC45 DNAJC9 C1QBP RPL14 RTN4RL1 HSPH1 DDX18 CCT6A RRP1 SLC25A29 EIF4A1 GAMT CCNB1 ADH4 FABP5 UCK2 RRM2 DHX37 IPO5 RBM8A IGFBP4 NOL4 TIMM21 EIF4G2 TTK CTU2 SPDL1 RPAP2 SMN2 LEF1 CDT1 DGKK RPL27A UCHL5 GDF7 PLEKHO1 CDCA8 QRICH2 ARSL TMEM52 TCERG1 PPA1 NANP INTS10 DHRS4L2 GOLGA7B NACA PKMYT1 NOLC1 CENPN DACT2 UBAC1 TATDN2 CFAP298-TCP10L TICRR DDC CLEC2D NOP56 PAH RNPS1 PAK1IP1 PPP2R3C HOXA10 SLC19A1 PTPN18 MCM10 MMP15 NAA20 DKC1 URI1 PAX5 FUBP3 NOP14 PODXL2 TUBA1B FBXO5 BCL2L12 ESPN SSB MAD2L1 FAIM LSM6 SLC35G1 XPNPEP2 ADGRD1 PUS7 KIF11 FGG FGFRL1 SACK1D LSM8 HNRNPD LHX1 GNG4 ANXA9 PRKAB1 HPF1 CDC20 CCNB2 LRPPRC TPI1 ABCB6 EXO1 DNA2 HAUS2 HOXC8 EEF1B2 SAMHD1 TCEA3 SMARCD3 ANKRD34B CPOX CCDC59 MTA1 MED26 HSP90AA1 POLD3 FADS2 ICOSLG PHETA1 CENPU NASP LDHA TATDN1 SLC6A11 SCARA3 CYP2C9 INSIG1 SYT15B TPST2 AATF ASS1 PER1 TRMT11 CCL16 F12 BIRC5 PDAP1 DPYD CPN2 MED30 NEK6 MTREX SLC1A1 LRRC3 SAP30 TMEM98 ST3GAL1 NIN MAP3K21 RPS6KB1 LOC128706665 DNMT3B GATA3 WDR5 TRIM14 REEP1 CCNE1 GUCY1A2 AFF2 NUP35 GPR160 NANS MYH4 RCBTB2 SULT1E1 NUCLEOLIN ACAT2 PA2G4 NOL8 PANX2 SKIC8 TCHP NAB2 GJB2 TRNP1 RPL24 PIPOX RAD54L BOP1 TOP2A E2F8 STIMATE CDCA4 RBM3 SLC1A5 KCTD15 ANO4 PXDC1 URB2 DAO MLXIPL CCNF EXOSC5 PSMG1 C18orf21 ST3GAL4 RPSA VWA8 SRXN1 COMTD1 CTXND1 EZH2 GLYCTK RRP12 SFXN2 RRM1 PKDCC CLN6 DCPS GJA1 ECE1 ARHGAP11A PIP4K2B CDC25C RPP40 PHF10 MCC ADGRG5 LTV1 PPP1R14A RFC4 SMC4 TCP1 CBX2 GPAM LRWD1 METTL4 ACSM2B ZNF138 RILPL1 HOXA13 MT1E DEXI OPA1 GALNT15 DLK1 SMN1 RFLNB MYBBP1A RSL24D1 CHST13 SNRPF DDX10 MMAB ATAD3B ASB9 FH SDF2L1 SLC6A4 USP16 PRELID1 KAT2A SLC27A2 MEX3D RASSF5 LRP8 TCF7L1 PLK4 TRA2B EBP HSPA14 TOMM5 PABPC1 IL1RN RRS1 TFDP1 PNN TMPO USP36 PARP1 EIF3J RABGGTB CKAP5 ZNF598 AKR1D1 OGA ANXA6 PTPN2 OTC CHRNA5 ZNF618 CCNJ WDR75 VASH2 RBM38 ITPRIPL1 TAFA4 NOP16 NUP188 SARDH HASPIN CPLX1 CENPK MKNK2 SIMC1 PCOLCE2 NEK4 AKT1 EPHA1 GGCT MCM4 ADSL KCNE3 RBIS OAF MAGOHB NME4 MT1X BCAT2 CTSH AFG2B TMEM158 PTCD3 PDLIM2 MT1M MYB FPGT-TNNI3K ZCCHC2 ADCY9 PMM2 NXPH4 POP7 E2F7 BFSP1 ADK PLG PSRC1 ECHDC3 HNRNPAB RPL7A MT1F DBF4 PPID ITIH4 MANEA HGH1 TTLL12 PACSIN3 PRB3 DDX21 PUM3 QTRT1 TRMT61B KANK4 H2AX MSMO1 DIMT1 ITIH2 NOPCHAP1 ELP4 ING1 CYC1 OCA2 IARS1 MAP2K2 PMP22 WDR43 IL18R1 DCUN1D5 MYCN CYP51A1 FAM111B NDUFAF2 GABPB1 MLKL FAM107B LMNB1 LONP1 SHMT2 EIF4H C2orf69 SLC25A1 CHSY1 TENT4A ACD CCDC138 LBX1 CACHD1 SEMA6A PIK3C2G HSD11B2 DDIAS CDK4 TIPE3 STRIP2 SEM1 TROAP CARS1 ORM1 INTS8 SORBS3 HPR RBM28 NUF2 CCDC183 ABCF2 SPTSSA RPF2 F13B PABPC4 PTTG1 LRIG3 NLGN2 PITPNC1 CDC20B CTNND2 CDCA5 POLR1E NARS2 XPO4 LMO4 STOX2 MIX23 NUP107 TCF7 EYA3 PSIP1 HSPD1 ONECUT1 PRKX RSKR RPS16 FOXN4 CENPI ALYREF SKIDA1 TNFSF10 ASF1B FAM222A RAD51 NUSAP1 RGN SHANK3 MRTO4 CYCS OSBP2 CACYBP FTL NOL6 TMEM200A NSA2 DKK1 DSCC1 CYRIA SCD NECAB2 BID MTHFD1L SYT2 MRPL3 SLC2A2 KEL EIF3M DDN CLUH FADS1 TEAD3 KPNA2 PRKAR2A TMEM97 TERB2 FAF1 ADA ACOX2 HNRNPM UNG EDIL3 DUSP7 RPS23 CLNS1A SLC38A3 NKAIN1 SLC22A7 UBE2C SPSB4 LY6G5B PPP1R1A PYGO1 PFKL CMSS1 MKI67 CWF19L1 SLC16A6 IFRD1 PFAS LPAR3 RPUSD1 ACSL4 MSH2 SCLT1 CMTM7 PAQR9 UBE2I RPL21 EPO TTL KIZ SNRPD1 NEIL3 SHE TIMM44 POLA1 FAM20C ADCY3 PTMA DIS3L PRR5 AGMAT EIF5 NAE1 EVL FAM20A SNRPB ICAM3 AKNA SRSF2 ORC1 LGI2 VARS1 GLO1 NCAPD2 IMPDH1 PBK PDE4A GRB10 NIFK FAXC SACS EIF2A DHFR HIBADH GHR CHKA MTFR2 WIPF1 SERBP1 FEN1 CYTH3 CSE1L SP5 PRDM1 SLC45A4 THOP1 RFC5 CSPG5 TUBGCP5 UCHL3 CYP27A1 GNAZ AS3MT TUBE1 EXOSC3 CISH ARG1 MSH6 SLC16A10 DMD TIPIN PMF1-BGLAP SMC6 PIN4 DHCR7 AURKA RIN3 SULT2A1 DNAJC25 FN3K CCNE2 ACTR5 STEAP1 LGALS2 NCAPG FAM216A HMGB3 PLA2G4B MELK PPIH ADM2 BHMT CORO2A TICAM2 PLK1 COPRS NAT10 DGAT2 NUP85 UBE2S FAM149A PTGES3 CENPV FANCB ZNG1C GNB4 ACSBG1 PFDN6 ADISSP CARM1 TNFRSF10D CRNKL1 GNL3 AK4 CEP78 LRP11 MTUS1 CEP85 UTP14A GSDMB CHAC2 RPL7 VANGL1 KIF18B TCF3 NPIPA2 SLX9 POLR1G CERS4 IMPDH2 SORD RBL1 TBC1D31 SMAD6 ZNG1E LDLRAD4 CHAF1B ZW10 HRC KNG1 PFKFB4 DEK PXYLP1 RRP1B FIRRM SMC1A FGD1 ARID5A MSI1 NT5DC2 ID4 SCGN SRM MFHAS1 SLC16A9 NUDT5 HMGN1 WDR3 IGF2 RMND1 UHRF1 HADH LTB4R PCCA MT1G FGB TAF9B RBM17 TFEC NUP54 PDK1 FASTKD5 PRTG TBCD ORM2 MSANTD2 ZFTA EFHD1 PRTFDC1 AP1M2 SOAT2 RPL11 IDH2 TMEM268 FBRSL1 CIBAR1 RAP1GDS1 PHF14 GCFC2 TPCN1 TCOF1 HMGA1 MYC MYBL2 ITPKA PPA2 TERT COL18A1 ROBO2 AASS IDI1 SELENOO PACC1 MAP2K3 ALDH1B1 NOC3L CDK2 SRGAP2C FOLH1 HACD2 RBP2 CDCA7 STUM CEP55 SKA3 ASGR1 SPAG5 CLDN2 TTC4 SKA1 HAUS7 CCDC86 ADM5 GAR1 TIMP3 SLC25A43 PET117 PAICS JMJD7-PLA2G4B KLF15 CDC6 NVL PCLAF ILKAP CXXC4 MEIS1 IGSF3 HEATR1 MXD3 DNPEP BUB1 FAM153A TLCD3A AURKB TPRKB TUBB8B ERCC6L CENPP HNRNPC UGT2B11 THOC7 ENAH PLEKHG6 RPS26 NUP37 RPS25 MT1A PCSK9 EGFL8 SNRNP25 ATXN7L1 ACSL1 ACAD11 EMX1 UGT2A2 AKAP1 RNF138 HECW1 DDI2 HJURP CDCA3 CENPE SLC22A3 SMO PDCD5 CD68 TLNRD1 MRPL39 OXER1 LPIN1 NBEA CDCA2 PTPMT1 OSR1 THBS4 ILF3 PCGF6 AUTS2 BRIX1 ZC3H12D TMEM117 EEF1D PHKA2 HMGA2 POLR3K PINX1 AHSA1 ADH6 MAGOH MRPL23 KIF4A MAPK4 MT2A CYP2S1 NCAPD3 SPC25 SRSF4 URB1 HMGB1 ARHGAP19 RHBG POLR3H SLC5A6 EIF3B RPL26 TFAP4 HSP90AB1 KIF20B CPSF4 SLC2A4RG ODC1 NUP210 CDX2 ELOF1 FKBP4 MAFB ISOC1 SMAGP RPL17 HMGB2 MBD2 PRMT3 SKP2 ALMS1 NFATC3 ADGRA3 PXMP2 GUCA1B RPS27L FARSB CA12 PHF7 FAH GPD1L GYG2 ALPI F3 BLMH CHAF1A ZNF511 GLUD1 KCTD8 MAOB GINS2 MCM2 NAMPT SLC25A21 SIX2 HMGN2 DNAJC2 PRPF19 MCRIP1 CHEK2 RDH13 MBP KIF23 RANBP1 SLC67A1 C8B C1orf21 RAB11FIP3 IFRD2 TKT HACL1 ATAD5 TSKU KNSTRN SLC17A9 UNC5B GEMIN4 C5 TRNAU1AP CCNA2 PUS1 PCNA MTRFR JPT1 ZBED3 EPPK1 FRAT2 VRK1 NAP1L1 STX2 SOX12 PPARGC1B KHK GINS1 SGK1 AGXT2 LSM7 GAL REEP6 ZG16 KIAA1143 TOMM40 LIPG ACY3 SMARCC1 KYAT3 FBL NSMAF RAPGEFL1 SLC47A1 PRELID3A RFXAP FDPS RDX CARS2 SUV39H1 CAMK1 LAS1L TBC1D12 APEH KIF20A FANCA TDO2 TRMT61A PES1 KIF15 UTP20 CENPA RBBP6 KLF2 CDC42EP1 FAM162B RSL1D1 PDCD7 CYP4F12 SAPCD2 AUNIP SLBP NCAPH XRCC2 RNF152 MPDZ MND1 DZIP1 MRPS15
